Paper: PMC10984533 (part 4 of 5)
Gene lists read by software from the paper's tables and supplementary files (Rummagene). Names were converted to human gene symbols, whatever the organism studied; row order is not kept.

Column: pone.0301447.s008.xlsx-unique_UAB110_DEGs_in_EV-rafts-Supplemental_Table_5b
Genes (2050): EIF2S1, RHBDF1, BTRC, FEZ2, GMEB2, CSNK1G2, ITGAM, TCF7L1, IL38, CEBPG, TNFSF10, MFSD12, CIAO2B, TIMP2, CCND1, RPL29, NPDC1, CYCS, GALNT14, CAMSAP2, DHRS11, RBBP6, RPL30, KLHDC9, GCNT2, BCL2L15, RPS27A, FRY, USP32, RERE, FBXW4, GNB4, NGFR, TLCD2, TEP1, PLSCR1, CNIH4, XBP1, CDK7, ATP2B4, TMEM154, FOLR1, PPP1R7, ZNF579, PHB2, BCL9L, SAMD12, ACP7, PHF12, PSMC2, IMPA2, ANKRD36C, SYTL4, IGSF9B, ELOVL3, ABCC4, CEP170B, STXBP2, BICDL1, BACE2, KLK11, OCEL1, RCN1, KRTCAP3, SPTLC2, SESN2, SLC19A2, BTBD2, INA, SLC30A2, CA5B, CHD3, LYPD5, CXCL6, RAI1, BRI3, ERP44, CMKLR2, CNNM3, NDUFAF3, MCOLN1, B9D1, NEFH, PSAPL1, HK1, PPP2R2C, HAUS8, YIPF3, TRPV3, RAB15, B3GALT5, RHBDF2, AFMID, NAA40, SIK2, ZNF428, VMA22, GUSB, ARID1A, CYBC1, DTX2, MYD88, PPM1L, IQCE, RRBP1, TRIM45, AKR1A1, KLHL2, C6orf15, ZDHHC3, ARHGEF37, ACTR8, SMIM10L2A, SERPING1, HEPHL1, KIFAP3, SETD1A, ALAS1, DPM1, DRC4, RRAGD, HIGD1A, SORCS2, CABLES1, NEDD4L, IRAK2, MEIS1, FHIP1A, BBOX1, PACSIN2, SMOC1, SORBS2, PPP2CA, WWP2, TNFRSF14, MSMO1, ENTPD3, KCTD17, LGALS9, ASS1, TUG1, ATP5MG, RTL8A, NIPSNAP2, PPHLN1, PITPNC1, LCE1C, DPH7, LAMB1, RPSA2, MTA2, MFAP1, ATP6V0E2, ZNF362, FRRS1, SEMA7A, MCRIP1, SBF1, PNPLA3, THYN1, ATG9B, MUCL1, NR2C2, HMGCR, DEPTOR, WWTR1, PLAAT2, CFAP263, IFT27, DENND4C, SNX33, RANBP9, TMEM8B, PGD, PMF1, AASS, IRX3, ASB1, DDX6, GMDS, TECR, PTTG1IP, SEMA4A, STK39, PGF, THBS3, NR3C2, UBAC2, TRIM7, FCSK, HCFC1, PGAP6, SKAP2, IFT57, ZHX1, COX6B1, STIM1, IFI6, PLPP2, ADAMTS9, MCRS1, GOLGA3, PITPNM2, HAGH, TANGO2, CX3CL1, EIF4A3, ARHGEF4, TRIM27, CRIPT, SLC37A1, DDX10, ANKRD52, GNA13, CIDEA, ZDHHC7, TBX6, EPS8L2, TGFB1, MIMS2, DIP2C, NOD2, ARF5, SFT2D2, FCGR3B, FIBIN, SLC9A8, CCND2, RAP2A, LCE3E, IQSEC2, EXOC7, CCNH, MAP1LC3A, MARVELD3, SLC16A1, KCNK5, MOB3C, FTO, CLSTN2, TTC19, ZNF85, FUT6, MED15, ADGRE2, ST3GAL4, C1QTNF6, RPS28, MYPOP, TM2D1, ASCC2, TAF4, CSRP2, CDSN, DCAF7, DYNLRB1, TPP1, PUDP, TMEM45A, RFTN1, MRPL18, STK10, MPZL1, TTC3, ACTR1B, GNAL, CHML, PRSS22, SFXN2, FRMPD1, PRKCD, GTF3C6, S100A11, NDUFC1, TBC1D22A, PHKA1, CHST15, SUSD6, HES4, PLD3, PLEKHA7, SWAP70, RNF135, CHKA, NR6A1, SLC60A1, CCNQ, KLC1, DMBT1, CREB3L1, MMP25, D2HGDH, SNTA1, TRIM23, ZNF843, CASP4, KLK8, RING1, MAP1S, LGALS9C, ZBTB43, NDFIP2, TAF1C, SNTB1, DRC11, MANF, TTPAL, EMP2, TGOLN2, CAB39L, MORC4, B4GALNT3, IDE, MTF1, WDR45, RUNDC3A, PIGC, ZNF48, ALS2, CST6, CDK16, METTL8, NPLOC4, BAG1, TRADD, RUSC2, PACS1, LCE5A, MAB21L4, ATP6V0A4, PIK3R3, CPA4, PIM3, KIF1B, ELOC, NELFA, ATP6V1B2, DTX3L, ATXN7L3, PRPSAP1, STK36, SAMD9L, ACAD8, SCRIB, SLC27A2, TMEM14A, UTP4, ANKRD13A, SREK1IP1, SLC25A15, MLPH, SLC27A1, DUSP14, INTS13, ASAP1, BET1L, SLURP1, PSORS1C2, ZNF35, GRHL1, ADTRP, ALDH6A1, COX14, CLEC2B, SERPINB12, BASP1, DVL1, TAF1D, MTSS2, KIAA1586, S100A13, PELI3, NCMAP, BPGM, ANXA3, PYCARD, SPG7, SDR16C5, LIN54, KPTN, IDI1, CYP26B1, THEM6, MGAT1, RPL41, BMP1, TTC22, TMEM259, AIF1L, ENTPD4, DNAAF11, BCL11B, SF3A1, DNAJB12, CPNE1, PIGZ, BPIFC, GLMP, RARRES1, CNGA1, PCDH1, RIPOR1, ZNF83, NKPD1, CAPN15, SEC14L6, SPSB1, ITPRIP, ABCA12, FANK1, PPP3R1, GBE1, COPZ2, CCDC92, SCN4B, EDDM13, BRCC3, KRT80, VGLL1, TRIM56, TLL2, NME3, BCL2L1, HSF1, BLOC1S3, ZNF22, BCAR1, EPHB4, HNRNPA0, FETUB, CMC1, CCDC63, LMF2, MNMIP1, IGFL2, C5orf24, AZI2, INSYN1, ARRB2, SIX5, OR4D9, TAOK3, TIFA, NPTN, TRIM14, CDCP1, RWDD1, SEC14L1, SGSM2, PHTF2, LETMD1, FAM222B, ANXA8, MIEN1, RNF223, RAD54B, ERG28, PSMD7, LYPLA1, SCRN2, LMF1, IFITM2, GPSM2, MAP2K6, FUCA1, CORO1C, CXCL16, FAM167A, EMB, DCPS, ARHGAP29, NABP1, ZNF185, TRIM38, NTF4, CNPY3, SHISA5, CMC2, QSOX1, NUMA1, NDUFS2, GPHN, TRNP1, DEXI, ADAMTSL4, UPK2, PSMB3, TMEM219, ZNF575, CAMK2G, NDUFB3, GLB1L3, GABARAPL1, IFITM10, MTMR3, WDR90, ARHGAP23, CENPM, TMEM175, TPP2, BRAF, MCUR1, FBLIM1, ACAA2, SLC29A3, MFAP3L, KCNQ1, TBC1D10A, CCSER2, SPRR5, SLC12A8, CAPS, FAM217B, LAMA5, BEX4, CPEB4, GOLGA4, SRSF9, TLE5, RPTN, CASP3, MZT2B, LHPP, PTCH1, CCL24, HOMER1, IGFBP3, PLA2G3, PALLD, ACADS, NIPSNAP1, SAMD10, IDH2, CDIPT, TTC38, GSTK1, TNNI2, SNX17, FAM131A, IGFBP4, HINT1, GPR37L1, SND1, RETREG2, ZFYVE21, CMPK2, HS3ST6, FST, ZNF101, ST3GAL5, C1orf35, RNF182, ARHGAP24, FAM219B, PICALM, MARK4, MED25, GNA11, ABCD1, COG1, MPLKIP, SPEG, CNKSR1, SEC61G, FBXL17, SPIRE1, GLTP, RNASE7, PLAAT4, ZNF555, UPF1, SPAG7, NPR2, XPOT, RASGRP1, HPS1, CTSV, ZNF91, ASXL1, TRABD, NOTCH1, PPP1CC, BCO2, PRRC1, ZNF44, PPP1R12B, NANS, KLK5, SERPINB3, CNPPD1, SECTM1, ZFAT, ESYT3, WFDC2, TNIP1, RAB25, NEIL1, MN1, ZDHHC2, APOL6, TSC22D2, NAP1L4, HMCES, LIMCH1, MX1, IL37, RASAL1, KHNYN, CCNL2, CORO1B, RHOBTB2, GNB1, SLC16A6, LNX1, GRB7, LIPE, SEC24D, SLC41A3, TSPYL4, ZNF777, SAMHD1, DUOXA2, RANBP17, TNK1, PBXIP1, SLC68A1, ICA1, ZNF34, RBIS, BICD2, CRCT1, C1orf116, PNPLA8, XKRX, IMP3, SHC2, GPD2, GALM, MAPKBP1, SPNS2, FXYD5, AQP9, VLDLR, GPANK1, RPRD2, TRIM25, LZTR1, LCE2A, RASGEF1B, SLC28A3, TTC21B, AGAP3, GIPC1, PERP, OLAH, RBFA, NAV3, MPP2, STRADB, RGS17, JOSD1, MUC15, SELENBP1, RIPK3, GSDMA, CRCP, PPP1R3F, PTK7, PGPEP1, UBALD2, KCNC4, SH3RF1, ETS1, OVOL1, PLAC8, SIN3B, DSC3, GID4, MICU1, SPSB3, NUPR1, CKS2, ZNF554, DUSP1, SNRPE, GPLD1, CCDC74A, ARHGEF9, OTULIN, SLITRK6, TRIM17, C1GALT1, NMRK1, PPP1CB, TTC27, CABYR, RPS25, SLC48A1, GOLPH3L, ABHD5, EPHB2, CDC20, ESD, RRAS2, ATP6V1F, LRRC8C, PPP1R16A, SLC9A7, MTHFD2L, MSL2, GTPBP1, SPATA20, RHPN2, DAP, RIN3, CLDN4, PDPN, HSD3B7, PSME4, STK38, AKIRIN2, UCHL3, DMKN, TSTD1, SLC49A3, GLDN, INO80C, MRNIP, TRIM72, JUNB, CYGB, SEMA4G, SERTAD4, SEC11C, SH3GLB1, CMTM7, USP22, HPSE, NEFM, CALCOCO1, CKAP4, FUT2, ATP5MK, DNAJB9, KRT7, WDR31, MYB, OTUD7B, XCR1, RPS6KA4, TSGA10, FAAH2, AP3D1, CLCA2, ACYP1, NEDD1, FOXO4, FLVCR2, ALDH3B1, IFNK, TNNT1, PELI1, KLC4, FRAT2, NAGK, NRARP, TMC4, PCYT2, TMC5, LIN7C, FLOT2, GTF2F2, PPP2R2D, ALPK3, SLC16A3, NT5E, PPM1K, SLC38A10, UCP2, ALDH16A1, ANXA8L1, PPOX, IRF2BPL, RAB21, ATAT1, LGALS8, PCBD1, GNA14, PKIA, GUCD1, FCHSD1, NMB, UBE2C, DGKA, TWF2, STK4, CEP76, EPCAM, LEMD1, NR1D1, USP38, TUBB2A, ARRB1, GABRE, ZNF687, SLC12A6, KRT79, KANSL3, CLEC7A, CHMP4C, MAT2A, SCNN1A, RETREG3, PREB, CCDC86, PTPRG, CEBPA, HGS, CNEP1R1, PPARD, MGAT4A, PABPC1L, GFER, POTEE, CD82, ZFYVE1, LCE1A, RUBCN, PTK2B, ITSN2, SPINK6, PTN, MVD, CDKN1C, CAMKK2, TMEM214, STK35, ZG16B, PRKCZ, EXD3, ATP10D, NFKBIE, STARD13, RPS6KA2, SBSN, AADACL2, ENDOU, RFX1, LRPAP1, ARL2BP, CXADR, UBE2N, RPL23, RCCD1, SLC26A11, SERPINB8, ARLN, SRRT, UNC93B1, SLC37A2, ABLIM2, ELMOD1, TST, ZNF750, UPF2, XG, ESYT2, TMPRSS11F, SEL1L, ZNF589, TAPBP, SPTBN2, PARD3B, PPME1, TMEM254, IRX4, GAS7, C2CD4B, OSBPL6, CCNYL1, ECHDC1, MTCL2, SLC31A1, SMAP2, NOCT, HSH2D, ELOVL1, RPUSD3, TENT5B, SLC75A1, RAB12, DDX28, PRKACA, ZNF528, TUFT1, ATF3, RFLNB, CITED2, DNAJB6, CDH3, POMT2, MUC3A, CUL9, VSIR, SERPINE2, ZKSCAN3, KLHL17, RHOQ, TLK2, TMEM86A, DEPP1, CPLX1, CCNA2, ATP6V1A, DHRS4, ERC2, PRKAG2, GARS1, TYK2, DGCR2, GRAMD2B, PNPLA6, LRRC45, TGIF1, POSTN, SNRPA, FOXK1, TYRO3, MCOLN3, TMED9, ITGA6, MARK2, GLA, B3GALT6, CRYZ, TIMM8A, WDR53, TMEM203, CBR1, IGF2BP2, PLS1, PTBP1, ENO2, DDIAS, PRKAB1, CD36, PGM2L1, GNG5, OASL, DBI, SERPINB6, DUSP18, LY6K, REC8, STRA8, NACC2, PSORS1C1, LPAR1, SNAP23, APOBEC3C, GRK2, SMDT1, ANKRD9, GBP4, TCF25, NTAN1, JUND, MAP2K5, NDRG2, TSPAN14, GOLM1, SMARCB1, TCN2, PROCR, SOCS3, RPS27, CSNK1A1, SNX16, LETM1, OAS2, MPI, SPECC1L, CDIN1, TPCN2, PAFAH1B3, ELOVL5, ATF6, PEG10, RSAD2, MARCO, TBC1D24, DAAM1, RBCK1, CCDC30, NIPAL3, AFAP1, SLC26A2, TRAPPC1, EREG, ZMYM3, TAF13, KDF1, SQSTM1, SRP19, MBOAT1, CNOT11, CCDC125, RHOT2, PSMD11, LYRM1, LCE2D, MAGED2, ME1, ARF3, TMEM129, CCL26, TJAP1, NAALADL2, MECR, FSTL4, PPP1R3C, RPL27, AZGP1, VOPP1, SEM1, RELCH, TXN, MKNK1, KIF13B, RAP1GAP2, RASSF7, PRMT2IP, ZNF609, RILPL2, PINK1, STK16, GDA, RNF169, RPL18A, MUC16, SPRR4, ICAM3, CTSC, BAIAP2L1, SSR4, IMPA1, NDUFAF8, LRP10, EIF1AD, RAB7B, GPAT4, LYN, ACHE, B3GNT7, PIERCE1, HSPG2, IFITM1, ANKRD10, CTDSP1, PPP1R8, SNRNP200, FAM25A, CYSTM1, FBP1, CASC3, HOXA10, ACD, LGALS7B, SLC12A9, KCTD7, NRDC, DOCK9, GDPGP1, CAMK1D, YWHAE, C6orf120, RNF149, SUOX, GNE, RNF141, YIPF5, GCOM1, ST14, ARHGEF17, NENF, GDF15, EPRS1, TMEM185A, CHPF2, HDGFL2, SLC27A4, PRUNE1, ABCD3, MDM2, RILPL1, ZNF768, MIS18A, ACP2, PRXL2B, PPARA, MMP10, ALDH9A1, HYAL1, SEPTIN7, TMEM63A, HID1, CDCA2, PARD6G, KIF20B, CDC50A, CDKL5, HYI, DCUN1D3, KNSTRN, OR5AN1, OSBPL3, MUC4, ELF5, TINCR, LCE3D, BLVRA, CARD16, NHSL3, ARHGAP28, SLC30A1, ALDH1L1, ASGR1, MLXIP, WDR75, CRYL1, PSMB9, ARMCX1, NFKBIA, TMEM184A, CSNK1D, NF2, CYP2C18, PRR12, RHOV, OSCP1, TBCB, PPCDC, H3-3A, IST1, GCH1, UBXN4, GPR157, RGS20, SGK2, ZNF276, QSOX2, GLB1L2, JADE2, ALS2CL, CTSF, FAM89B, KIAA0513, LYPLA2, ZBTB24, ATL3, PALMD, PLEKHG3, SEMA3C, CENPX, EXOSC3, MSRB3, AMDHD1, RGMA, FAM3C, PITPNM1, RNF213, OXCT1, PPFIBP1, MYO1H, APOL1, LXN, SRRM2, RPS26, HNRNPUL1, KDM4A, NOL7, KRTDAP, MTCL1, LGALS9B, KHSRP, SLC9A1, KMT5C, GRN, TMC1, HDHD3, HPCAL1, PLAAT3, TMEM238, NDUFB7, MFN2, RNF181, XPO6, ARHGEF3, RELA, ZBTB16, CCNG2, DCLK1, CREB3, NECTIN2, RNF126, PLEK2, ZYX, ADNP, PXN, PMS1, MAN2A2, TMA7, BFSP1, DSG2, TACC3, CACNA2D1, AKT2, AP2A2, COX7B, TXNDC9, EPHA2, LRRC47, PNPLA5, ECE1, GRINA, MACF1, ARL4A, TPRG1, APOBEC3F, RAB11B, CAPN5, RAPGEF3, CNKSR3, MMRN2, RPS23, ZBTB34, UBE4B, JTB, B4GALT1, GRAMD1C, RNASEL, PARP10, HSP90AA1, RALGDS, GSTM4, MMP14, SLCO4A1, SHROOM1, LY6G6C, LASP1NB, TAX1BP3, CA2, OGFOD3, IL34, FAM20C, TMEM45B, SS18L2, UBQLN2, CAPN12, LANCL1, UTP14A, PDE9A, PCBD2, IL36B, TCEAL9, PTPRU, CCL22, COL22A1, RPL7L1, MTAP, TCEA2, TMC6, QPRT, HRH1, PTGES, PLA2G4D, INSR, SFXN4, LRP4, MGAT4B, TPX2, PCSK4, DHX58, ZNF787, ENAH, ECHDC2, GPR137B, BAALC, RBMXL1, SPPL3, IRF5, URGCP, FASN, CDC42EP5, SNRPD2, TLE1, TRIM11, SLC9A9, BZW2, ZNF461, BRD2, FARP1, POGLUT1, ACP3, VWA5A, KCTD4, ADPRH, GABRA3, LYAR, ZNF785, TMEM120B, CTNND1, FAR1, COX15, SLC22A17, BEX1, CWC27, SLC12A7, PLA2G6, TPPP, FBXO44, GLIS2, GFPT1, ROGDI, FLYWCH1, VGLL4, FHIP2B, CHD1L, TRAK2, POLR2J3, BANF1, SLC26A9, SLC15A2, TKFC, ETFDH, NR1D2, SGSM3, ATP6V0E1, TP53BP1, RAB11FIP5, SH3PXD2B, TBC1D1, PAQR3, CARD11, ABCA13, TRH, MXRA7, ATG16L2, RAB5C, SDCBP, SH3GLB2, TMEM106B, C2orf92, LCE3C, MVP, OTX1, PLA2G4E, MED24, CYREN, FTL, CANT1, FUBP1, PNPLA2, ATN1, TTC1, ICAM1, EEIG1, PIK3IP1, SDHA, ZNF219, CHORDC1, CNN2, SLC35E4, PLEKHA3, CPE, HS6ST2, RNF43, BICDL2, GALE, LAT2, MOSPD2, DNASE1L2, EIF3F, WIPI2, MAP3K8, MCU, CDC37, EML3, KPRP, POGK, CD151, AGBL5, STX16, IFT140, SMARCA2, KLHL26, ARHGEF2, STS, RNPEPL1, MMGT1, ARSF, CNFN, LRRC8A, IARS1, LTBP3, DDOST, FAM229A, SUMF1, PLOD1, ATP5F1C, CXCL17, ARIH2, APOLD1, ARHGAP27, SERTAD1, TLE2, FSCN1, HDAC11, UQCRHL, KDM4B, TPD52L2, RAI14, ACAA1, VSIG8, TTLL7, CASP14, TAF6, TSLIG3A, MBP, ADGRL3, RMND5A, DEGS2, TPM4, TRIM13, ZNF770, PSEN1, TBC1D2, OSBPL7, NSFL1C, RAB3B, LGALS7, KRT23, PCCA, ATP6V1C2, SF3B6, DUSP7, RFWD3, SIAH2, PSMG1, TOMM34, PIP5K1A, MISFA, MLLT6, HRK, PACSIN3, DSP, TEF, GOT2, PDZD2, COL17A1, ASAP3, SH2B1, PPIB, POLR2J, NBL1, ZNF432, TRIP6, XPNPEP1, ZC3H8, MAVS, ZNF827, CLUH, C1orf21, SNRPF, TESK1, ABCB9, DTNBP1, LRRC37A3, RANBP3, PPP6R3, B3GALT4, MBOAT2, LRATD1, TMEM9, FBXO9, SLC25A23, SLC40A1, CCDC71, ZNF282, CALM3, OAS1, SNX2, LRP8, DCTN6, GDAP1, SPRR2D, PLXNA3, TCHH, PRKCE, RHOC, CDK2AP2, CYP3A5, LAMTOR3, ARHGEF16, AGFG2, TP53I11, CLN8, ACTN4, MRPL42, SHB, KIAA1671, CARM1, SYT8, SULF2, ABHD4, CCNDBP1, CUL3, DENND3, RELT, CARD14, VKORC1, BNIP3L, MTPN, THUMPD3, CTBP2, ITGB2, C5orf46, TEX2, TLR3, ASIC3, MIF4GD, TMEM109, SNX8, LYPD2, ZNF599, BTG1, SOX13, IQSEC1, CYB5R3, COG5, GALR2, RNASET2, WDR41, ATP2C2, SMIM3, F2RL1, DAZAP2, MYZAP, MPIG6B, TIPE3, CLSPN, HERPUD1, UBA7, FCGRT, MET, ALDH3B2, USP2, ADAM9, IRF1, TC2N, MAB21L3, C3, VTCN1, ZNF430, TRAPPC6A, RAB20, R3HCC1, GCNT4, MRPS10, IL1R2, TNIP2, DHX29, NAA15, ZFHX2, SOX15, IGFL3, PTPRZ1, CNP, PPP1R26, NIBAN2, MRPL39, SKI, ELL2, TSLIG1, GNPDA1, WFDC12, YJU2B, LIPK, PRR13, KCNJ15, CREB3L2, CLASRP, HELZ2, RIOK1, NAA25, ICMT, FAM3B, ANKRD22, CNST, MAPK8IP3, TEAD2, DDR1, ZRANB1, LSR, LIPM, TK2, SLC44A4, GBA1, ITGB5, KLHL18, TMEM62, SPAG1, CMTM4, PSG4, CCL17, PRR15, NAGA, DOCK4, MROH6, AGPAT3, MAP3K20, RNF114, KREMEN1, UPK1A, ATP12A, UPK3B, GADD45G, NATD1, ANKRD65, LZTS3, STK25, WFDC5, GSTA1, CTBP1, CPNE2, MFSD6, ZNFX1, PRMT1, B3GNT3, LCE1D, C11orf68, ORMDL3, CRKL, PRSS12, AMOTL2, LCE1F, IFNAR2, CLMN, ABCG4, SLC20A1, KAT7, DPM2, FLRT3, DNAJC14, DNAL4, CFAP57, DNAJA2, MAX, ARPC3, KDSR, ZBTB48, CHMP4B, ZNF358, ZDHHC16, SMPD4, SOWAHB, MARCHF3, KYAT3, ZNF416, SLC10A6, KDELR1, ZSCAN2, TFPT, HSD17B4, IFI35, CD14, MMP9, USP11, SLC17A5, ARHGEF38, AJUBA, PDLIM2, ZBTB47, TOX2, CNBP, CD63, HLA-E, LRRC8B, PSTPIP2, GGNBP2, SF3A2, KGD4, ATF7IP2, CHADL, NFATC2, PTPRF, ERCC6L2, WFS1, GATB, ZNF688, RARA, AHDC1, CTSS, AURKC, ZKSCAN5, NBR1, ZNF468, C6orf132, FLRT2, TREX2, COMMD4, RILP, TMBIM1, IFT22, PYDC1, KLF8, NFIX, SERPINB4, MTX2, SPRYD4, JDP2, HPGD, SGPL1, PAQR5, EHMT2, PLEKHF1, LEPROTL1, CASTOR1, C6orf136, AP1S3, STARD5, NUMB, KCTD9, CYTH2, FEZ1, FBXL6, RNF121, HIF1A, MARVELD1, ZNF618, PCSK9, PIP5K1C, VSIG2, ABTB2, HOOK2, PARP12, EMC6, TAF15, OTUB2, LCE2C, KIF3B, LSM5, LCE2B, LCE1B, INTS10, TGM1, BCL2L10, KDM1B, ANKRD6, EGR3, MINPP1, FCHO1, UBE2L6, TKT, CYSRT1, HTRA1, PLA2G4F, TBC1D25, MMP15, TSPAN1, LGALSL, TDP1, SLC61A1, H1-2, LPCAT4, LCE6A, TLR1, HYCC2, OS9, C2, CCND3, ABHD12B, CIZ1, CALML5, PWWP2B, ZSWIM4, GAK, CHCHD10, LSP1, RBM22, GDF11, RHOB, ZBTB7C, TAPBPL, POLB, NPM3, DBNDD1, RAB38, FN3KRP, SMIM43, KRT14, POLR2A, PARM1, C11orf96, VWA1, HOXC10, PCGF2, ERCC5, IFRD1, WTIP, P4HTM, DCAF11, COL27A1, DEAF1, YIPF2, CNTNAP3B, SLC25A20, SUGP2, ARHGEF40, MDK, RIPOR3, PNPLA1, AK1, TUBD1, CWH43, ASPG, COG8, LRG1, CARD18, RPS18, ACVR2B, SIGIRR, TGFB1I1, OAZ2, GGA2, ADARB1, PSMA1, CARHSP1, RNF227, LENG8, DAG1, PPP1R9B, ZNF862, ZNF681, UBL3, KPLCE, NALF2, ENDOD1, SH3KBP1, SPRYD7, NFE2L1, PLXNB2, MMEL1, ARAP2, HMGCL, CALCRL, ARL15, TNFRSF1A, LARP4B, FERMT1, SGPP2, GGCT, ABHD11, PIN1, MEN1, LCE1E, RASA1, KLHL24, GOLM2, LMO4, PPP1R3G, VCF2, KCNK7, ADM, RNF115, COPZ1, OXR1, GLRX, MST1, PXMP4, LLGL2, SLC35A3, CCDC57, BEX2, PLIN2, AKTIP, RNF220, GNS, BCAS4, NBEAL2, TRAM2, CDV3, CIRBP, ZBTB46, FOXC1, YOD1, SACK1D, IPO4, DLK2, FOXA1, SSPN, MRPL40, PHYHD1, MKNK2, ELP1, TPM1, CCDC106, LCOR, TMC8, ZCCHC3, PTPN18, LMNTD2, INPP5D, AP1G1, LORICRIN, PTGES2, MYO5C, SLC25A43, HMGCS1, ZFYVE27, MDFI, MAPKAP1, SCAMP4, SLC25A5, PEA15, ZNF706, NUP58, SLC6A15, MKI67, ZNF319, ENTPD6, ITFG1, SRPK2, RGL2, CBX6, DNAJC1, RAC1, SEPTIN9, SMPDL3A, UFSP2, ZNF354A, MPRIP, NCOA7, KRTAP5-2, PSMA5, MZT2A, MEX3A, CTPS2, CTXN1, PSMD1, IFNAR1, DYNLL1, PFKL, CMIP, PRDM1, PATZ1, NHLRC3, CYP4F22, ITGB7, PDK3, HMOX1, SULT2B1, ZNF417, MARCKSL1, HTR7, HCK, MAPK6, TGM2, FSTL1, DHX32, CLCN5, APBA1, GLB1, P2RX7, MTRF1L, DAB2IP, HRNR, LMNA, ZNF217, FBLN2, PARL, ZNF675, SUMO2, CILK1, RHOG, NT5C3A, MYH9, UTP3, AKR1B1, NADK, TNFSF15, RNF222, ARPC1A, RDH12, NIPAL2, PACS2, PDLIM5, ST6GALNAC4, SLC22A3, SMPD3, GMPR2, COMTD1, RAPGEF4, ALG12, ATAD3C, LPCAT1, VPS35L, TMEM37, SQLE, MRPS2, C1QBP, DHPS, ZSCAN29, DDA1, SERPINB7, PRDX6, HEBP1, B4GALT2, SCARB2, NOP9, USP54, ISYNA1, DELE1, PLA2G2F, PER1, APPL2, ZNF567, TMEM167A, BTBD9, PLXNA1, ZNF57, CSPG4, MAPKAPK2, CUEDC1, CEL, FTSJ3, NUDT3, RDH10, KLHL22, SSH3, YTHDF3, CNOT1, KCNG1, SDR9C7, TUBA1B, TNS1, HOXA7, NAA60, SPTAN1, EEF1B2

Column: pone.0301447.s008.xlsx-unique_UAB110_DEGs_in_dnRXR-Supplemental_Table_5c
Genes (331): OPN3, PDZD8, KLF7, INPP5A, ARHGEF10L, ARHGAP18, COPS3, CCNA1, CRABP2, BIN2, BMP4, RGS2, BKGD, B2M, GPX3, FGF1, VDAC2, COX5A, RHOBTB3, TPT1, MANSC1, ADAM19, GPM6B, PLEKHA6, RNF146, ARHGAP10, OCA2, CAVIN2, TMCC3, VWF, MINDY3, TPD52L1, AHCY, PRICKLE1, SLC4A11, RNF103, SLC39A8, IVL, ACACA, SLC16A7, RBMS3, SPON2, AQP5, FAM43A, SLC45A2, RAET1G, PDK4, CD52, INPP4B, RAB31, ARL11, SHC1, TMPRSS11D, TFPI2, NDUFS5, CERCAM, AAMDC, LDLR, BORCS5, DCBLD2, ASCC1, GFRA1, SRI, PPA1, COMP, STK17A, EDN1, CEP70, SPHK2, LTA4H, SYNE1, CCL5, ATP6V0D1, SCD5, BDH1, TGM3, B3GNT8, DTWD1, NCK2, CD44, CES4A, ATP10B, TSC22D1, TUBGCP4, CNTNAP2, GK5, TMEM91, PLPP1, CSTA, HSPB8, VAMP5, ZNF329, IGFBP6, AMD1, PMFBP1, CTSK, FOSL1, SLC35E3, CAMK4, PHC2, ADGRV1, SETD6, SHMT1, EPPK1, RBP7, VAMP8, RCC2, GPAM, GSN, SOWAHC, NUDCD1, HBEGF, TBC1D23, CTNNA1, FOXC2, MTHFR, PURA, ETV3, IRAG2, GADD45A, IRX2, PTHLH, CPEB1, ARSJ, DENND11, PTS, JAM3, PPP1R10, TMT1A, PSMB1, BCAN, FAM180A, TLNRD1, SLC7A4, RLIG1, PI3, NEDD9, EEF2K, SC5D, UBE2G1, GPAT3, TMEM164, EDN2, ACSS1, KAZALD1, SOX9, HES2, PGRMC2, NES, SAMD9, GRAMD4, MYL6, HSD11B2, HMOX2, NETO2, MORN2, UPK1B, FAM222A, INKA2, NAV2, COBL, GPR155, IL1B, PRDX5, SKP2, PAK6, SMIM14, SOX10, CTSD, NVL, ADSS1, NIBAN1, SUFU, VTI1B, PCGF5, NRIP1, SWI5, B3GNT5, TPST1, SPINK7, LTO1, SPRR1B, PER2, RTKN2, CNNM4, VWA3A, SLC7A6, CBR3, ABAT, FAM241A, FZD10, TUBB6, PCSK5, EML1, FOXRED2, PCTP, SESN1, CELSR2, NEO1, RASSF10, ACAP1, KLHDC8B, F8A1, TMSB4X, GSE1, PRSS23, TEX15, APOL3, ATXN3, S100A8, CRNN, SGK1, CXCL10, SULT1B1, STX8, STX3, MYCL, CYB5A, ATP1B3, BTG3, NDUFA1, CMYA5, SUSD4, AKR1C3, F3, ACSM3, PTPN14, MYO1B, PTAFR, RFX5, RIMS2, VSNL1, FZD6, PPM1H, STK17B, NAB2, VANGL2, RSKR, ATP5ME, EBLN2, PLK2, PDZRN4, RRAS, ANKRD35, CDK5R1, MFGE8, ACOT11, SERPINB13, ZMIZ1, ITPKB, REL, ASF1A, SUCO, PPP4R1, MID2, AREG, PPP1R15B, FAM171B, MRC2, DYNLT1, FBXO30, TNFRSF11A, CARD6, GMPR, TCEA3, KLK10, KREMEN2, TXNDC17, MYADM, TMPRSS11E, PORCN, PTGR1, PILRB, GXYLT2, CMTM3, IL1R1, PLLP, RAPGEF5, ARPC5, CSRNP1, TMEM229B, CACHD1, NUDT9, KRT24, UBLCP1, WNT9A, LOXL2, RND3, CASP9, C5AR2, TMEM68, ADGRG1, PSD3, NHERF1, UBIAD1, SGMS1, LIMK2, CPVL, TBL1X, BICD1, CYP4X1, TENM2, SLK, UQCRFS1, PIR, SHROOM3, YWHAQ, DDAH1, PLA2G7, ISL1, ITGA1, MAML2, PPP2R3A, MAP3K4, DGKH, KLK12, LYPD3, IL4R, DIO1, EDNRB, RND2, MT2A, ANO9, S100A14, PPIP5K2, ATP5MC3, CKB, LGALS1, PGLYRP4, SERPINB11, TP53INP2

Column: pone.0301447.s008.xlsx-overlap_in_EV_dnRXR-Supplemental_Table_5d
Genes (627): KLF4, ST3GAL1, SPRR2G, CD24, GPR15LG, SDC4, ELK3, TGFBR3, PID1, DNER, PTPRS, FMO5, FNIP2, BCL3, ABLIM3, SPTSSA, SLC44A1, WIPI1, SERPINA12, BHLHE41, ARSI, TNS4, CCDC80, GJB6, DDHD1, RAC2, IER3, PALM, CAPN2, CACNB4, PDLIM4, FTH1, SPATS2L, BCAT1, TNIK, DAPK2, SLC39A11, PNLIPRP3, CNTN1, LARP6, GLCCI1, SLC1A6, HEXIM1, CD46, SCD, PSAT1, HSD17B12, IRS1, MPHOSPH6, NCF2, KRT15, PGCKA1, COXFA4L3, WLS, TINAGL1, HAL, GDNF, PPP1R15A, RBP1, SMIM22, CHPT1, KRT4, ZSWIM3, SAA1, TSHZ2, SMAD3, CDR2L, MAP2, CASZ1, NIPAL4, ABRACL, IL36G, KRT5, KRT77, AKR1C2, L2HGDH, CLDN1, SLC16A10, CRAT, ZFP36L2, DEGS1, LIPN, DUOX2, DCBLD1, BHLHE40, NT5C2, MICAL2, CLEC2A, KRT13, MAFB, ARG1, TMEM123, TTC39B, ADIRF, MAPK10, PITX1, ARHGEF19, MLANA, ACADM, PCMTD2, ALDH3A2, PMEPA1, MMP1, TNFSF9, MGAT3, CUX2, EFHD2, KLK1, ARL8A, DHRS3, SHF, NMU, TPCN1, ORMDL1, MRS2, APOB, ID4, ADGRF1, PLAGL1, TBC1D8, ELF3, MREG, GCNT3, CRACDL, GALNT12, SLC13A4, SCNN1G, MMP28, HSDL2, TJP3, TMPRSS11A, FUT3, GPX2, DUSP16, TMEM170B, CDHR1, SRSF5, TIMP3, ANXA2, LRCH1, SNCG, TMEM51, GLUL, KRT18, BBC3, ANGPTL4, TDP2, IL6R, CHP2, MYO9B, SLC8A1, POU3F1, THSD4, MELTF, CPNE3, PFKFB3, PSAP, CEACAM6, PTGER3, RELL1, TOB2, NAMPT, STEAP4, DSC2, ARL5A, NEB, MAPK14, FAM8A1, BTBD3, ACER1, DSG1, GSAP, THEM5, RALBP1, SLPI, NFE2L3, SIGLEC15, PFKP, SPAG17, P2RY2, FLOT1, HS6ST1, CIB1, APOBEC3A, BCL2L11, PHLDA1, HECW2, GBP6, SYTL2, EXPH5, CGNL1, DLX3, TCF7L2, TACSTD2, KLK13, EHD3, SH2D1B, SLC46A2, ZNF552, CRISP3, FBXO45, SPRR3, GALNT5, A4GALT, DLG2, TSC22D3, NLRP10, FOSB, MYCBP2, SLC60A2, TMCO4, FANCE, ARL4D, BOC, MGLL, SDCBP2, FAM162A, GATM, SNRPN, MUC21, KRT2, HGSNAT, CHRNA9, SAT1, CTSB, RAET1E, PDLIM1, ITGB6, MUC20, ZNF662, LRRN4CL, CEACAM7, SIPA1L2, CEACAM1, MLLT11, UBE2H, MSMB, RNF152, SUN2, CSNK2A2, ECI1, BNIPL, CREG2, SLC19A3, MAOA, FIGN, DSC1, UBC, DCN, KRT1, MXRA5, ABCC1, PAG1, BIRC3, SLC25A25, ETV7, DYRK2, CLDN17, NEFL, APCDD1, NCOR2, ZNF107, IL22RA1, LDLRAP1, SEPTIN6, EYA2, FOXE1, GPRIN2, SLC6A14, S100A12, NXN, BGN, UACA, PIM1, FBN2, MSRB2, PRSS27, ANXA11, IGFBP2, SH2D4A, ATP9A, CALB2, SH3TC2, CDKN2D, WNK1, DEFB1, PRKG1, NTN4, KRT19, MX2, MYEOV, CAPNS1, GCHFR, TSPAN6, EPHA1, GJB2, BMP2K, SCNN1B, SLC7A11, CCDC12, H2BC4, SLC15A1, MUC1, DTX4, LACC1, LASP1, MOCOS, CCDC69, GPCPD1, IL33, ALOXE3, UPP1, RGS3, ADGRE5, KCTD15, DUSP4, DNAJB1, PTK6, ACSL3, ARRDC3, CEACAM5, LIPH, S100P, LRAT, FBXO32, LTBP2, GSR, NET1, FILIP1L, PTPN21, FAM114A1, AGPAT4, MME, KCNN4, ADAMTS15, ORAI3, PSCA, FLG, FOXN1, CHCHD7, FAM89A, POU2F3, IKZF2, LNX2, SLC1A5, C21orf91, SLC43A2, MECOM, RIT1, C14orf132, KRT16, GATA3, ACAD9, B3GNT2, ATP1A1, MAFF, CRLF3, FAM3D, GNAI1, LRRFIP1, SRF, GADD45B, CENPT, TTC9, GAN, POLR3G, ASCL2, HAS3, TACC1, ETFB, TCN1, PLAG1, MPZL2, PAPPA, MTRR, FABP5, SPRR2B, CALML3, MUC22, CA6, GCNT1, MCC, BCAS1, DDIT4, TYRP1, SRPK1, SCUBE2, LHFPL2, PRR15L, AKAP12, EPB41L1, TRIM6, VILL, ST6GALNAC1, XDH, DHRS9, SEC14L2, SH2D3A, SLC8B1, ALDH7A1, COX7A1, PTGS1, RBBP7, STC1, CSGALNACT1, CAPN14, NUAK1, SCPEP1, ELOVL7, MAPK7, MAF, PAWR, SNX21, SERINC2, LYST, SOX21, CAMK2N1, GNG4, SPINT1, IDH1, IPMK, MYLK, CEBPB, EPHB6, PLCE1, EPB41L4A, ATP7A, ARL5B, INPPL1, FAM13C, ID1, GSTA4, EGLN3, SPTSSB, BLMH, DUSP2, ABTB3, HERC6, SERPINB1, SPTLC3, MAL, CREG1, BTG2, SLC31A2, ROBO1, TRIM8, MIA2, TRIOBP, TM4SF1, RIPK4, SRPX2, NDFIP1, VWA2, ABHD6, TRIM2, SLC35F5, IER2, TMPRSS4, SRRM3, ETHE1, SLC39A6, EGR2, ZNF503, PPDPF, TRPM1, PLIN5, ACTG1, CLDN7, IL1RN, FYN, TMEM116, QPCT, F11R, PLXDC2, KRT6B, RORA, GJA1, TNFAIP2, WNT4, SMAGP, USP53, AMMECR1, SRGAP1, ERO1A, SACK1A, C1orf74, HS3ST1, TMEM132A, CRYBG2, TFCP2L1, CLDN8, ST3GAL6, S100A7, RBPMS, FAXDC2, GGH, PEX3, PLA2G2A, CTNNBIP1, FLG2, ARG2, ALDH2, ITGA4, COL16A1, STN1, LCP1, LYPD6B, TRIB1, CORO2A, SEPTIN11, CAT, ARHGEF26, ECM1, RNF207, CLCA4, PDE8B, APLP2, EBPL, BCL11A, PLAT, LPIN1, PLIN4, SPIN4, PRKAB2, NR4A2, SPINK5, NMNAT3, SAA2, ACSBG1, IL18, S100A9, SPRR1A, RFFL, ARFGEF3, LRRC4, HYAL4, ARHGAP26, MALT1, ELOVL4, TYR, ADAP2, TMPRSS11B, LCN2, HEBP2, KRT31, GPRC5A, KLK6, TBC1D12, POF1B, TRAF4, CEMIP, SERPINB5, HARS1, CPM, WNT3, ALDH1A3, GPNMB, TMTC2, ALOX5AP, RHCG, FBXO28, SELENOI, ANXA1, H6PD, KRT6C, CXCL14, PYGB, AADAC, GABRP, SLC35C1, FYB1, SPRR2E, RMI1, ANOS1, SYTL5, ALOX12, RUNX1, CCN2, UNC5B, TSPAN5, PADI1, KRT8, HEG1, SEMA5A, LRATD2, BNIP3, BID, REPS1, MFAP5, ITGB8, HDAC7, FAM53B, KRT78, AHNAK2, RNF145, ARHGDIB, ALOX12B, SLC5A1, ANKH, PBX1, HOPX, B4GALT5, ASAP2, RAP2B, TPBG, DLX5, HSD17B2, CNTNAP3, CYP4F3, HSPB1, TP53I3, PMEL, EMP1, CYP2J2, FRK, IL36RN, CCSAP, KBTBD11, CLDND1, C3orf52, BTC, MEGF9, KRT10, RBM47, RPRML, STRA6, TRIP10

Column: pone.0301447.s009.xlsx-Sheet_1-gene_id
Genes (81): SPRR1A, WFDC5, PYDC1, HBEGF, DAPK2, C2CD4B, COX7B, CPA4, CHRNA9, ATOX1, ARG2, RPTN, UQCRQ, IL34, HMGCS2, TM7SF2, BEX2, MCUR1, UQCR10, GBP6, CNFN, PSMB1, NDUFA1, SLC15A1, KLK13, HK2, DEFB1, S100A9, RASAL1, S100A8, SNAP29, CDA, DRG1, UQCRH, C5orf46, COPS9, UQCC2, SYTL1, TPD52L1, KLK11, COX7C, ADPRS, CASP14, CTSH, POLR2I, C1R, PORCN, ATP5ME, MISFA, FYB1, PSMB6, IGFL3, PLD3, TGM5, KLK6, IFI27L2, NDUFA3, DNASE1L2, WFDC12, TMEM86A, OSER1, CST6, NDUFB1, DIO2, RAB1A, AZGP1, CBR3, ATP5MJ, S100A14, PLA2G4D, LCE1D, KRT79, CALML5, SH3BGRL3, NDUFS5, RBP1, UBL5, CAPNS2, SLURP1, COX5A, SWI5

Column: pone.0301447.s009.xlsx-Sheet_2-gene_id
Genes (10): CCN1, HES1, IGFL1, TAGLN, COMT, EGR1, FOS, EDN1, RHOB, AKT1

Column: pone.0301447.s009.xlsx-Sheet_6-gene_id
Genes (15): PI3, PRSS27, TMPRSS11B, FBXO32, SLPI, CRNN, SPRR1B, ATP5IF1, S100P, CLCA4, BCAT1, PAPPA, MME, RHCG, S100A12

Column: pone.0301447.s009.xlsx-Sheet_7-gene_id
Genes (122): LY6D, H1-2, TFCP2L1, CHMP5, PADI1, SDCBP2, PDLIM1, PSPH, FGGY, COXFA4L3, FAAH2, CYP4B1, PRSS23, SLC39A11, H2BC4, JUNB, SNRPN, SDHC, ABTB2, RAB11B, TSPAN6, MAL, HDAC7, CRISP3, ATP5MG, SLC6A14, PHLDA2, GABARAPL1, SNCG, CX3CL1, PITX1, TMPRSS11A, SCNN1G, PGCKA1, ST6GALNAC1, NR4A2, SPNS2, SMAGP, FAM3D, LRP10, CFTR, CDK5R1, SPINK7, PGLYRP4, LRRC4, FAM222A, MAFF, FSCN1, NDRG4, MXD1, LIPH, ZNF503, IGFBP2, AGR2, KRT15, IER2, MUC21, ID1, SUN2, FRMD8, CFL1, DUSP16, PLBD1, GLIS2, AKT2, TUBA1B, KRT13, BIN2, SHB, FOXQ1, MSMB, ASS1, TM4SF1, CPNE2, AKR1C2, INPPL1, SEMA5A, DTX4, STC1, SLC25A25, CEACAM6, SPRR3, KRT31, SRPX2, RPRML, TRMT112, GCNT3, TSTD1, DDIT4, NIBAN2, DLK2, AIF1L, CDC42EP4, TMPRSS11D, KLK12, MAB21L4, FOXC1, FUT3, SPAG17, AKR1C3, TMBIM1, RGMA, IER3, CDKN2D, TST, KRT24, SACK1A, CRABP2, EMP1, TSEN34, SELENBP1, S100A7, SLC13A4, RARRES1, PFKFB3, MAX, KRT4, CORO2A, PPP1R15A, IRF2BPL, TINAGL1, CEACAM5

Column: pone.0301447.s010.xlsx-Sheet_1-gene_id
Genes (10): PMEL, TYRP1, KRT6C, CXCL14, KRT77, SPRR2B, GPR157, IL18, SLC16A10, CLEC2A

Column: pone.0301447.s010.xlsx-Sheet_2-gene_id
Genes (6): FNIP2, TGFBR3, GATA3, DSG1, CLDN1, KRT2

Column: pone.0301447.s010.xlsx-Sheet_3-gene_id
Genes (25): LYPD6B, VANGL2, SLC44A1, CHD4, NDUFAF4, SDHD, CRIM1, EPPK1, PLXNA2, ZBTB16, BSDC1, EIF1AX, PCGF5, IRX2, MAFB, PLLP, ATXN7, RFX5, NUAK1, F2RL1, F3, ARL6IP6, NSUN2, PPM1H, BIRC3

Column: pone.0301447.s010.xlsx-Sheet_4-gene_id
Genes (30): ARL5A, EDEM3, MYCBP2, HIPK1, PDPK1, EIF2S1, TAF1D, EFNA5, PTGS1, MOCOS, SLC39A6, CUX2, ROBO1, LYST, PLAGL1, SLC8A1, PLEKHA1, N4BP2L2, PAG1, NEB, EEF1A1, ELOVL5, SLC26A2, KLK1, PTPN13, RBM7, HSD11B2, WASHC4, MACF1, BCL11A

Column: pone.0301447.s010.xlsx-Sheet_5-gene_id
Genes (21): ACSBG1, PYDC1, GCOM1, SLC1A6, CASP14, AKT1S1, AZGP1, KLK8, SERPINA12, PLD3, CST6, RPTN, RPS26, NDUFB7, TMEM203, C5orf46, TMEM86A, SULT2B1, CALML5, APOB, SLURP1

Column: pone.0301447.s011.xlsx-Sheet_1-gene_id
Genes (25): CBR3, SPRR1B, SPRR1A, ARG2, S100A14, SWI5, SLC15A1, CRNN, TPD52L1, PI3, KLK6, PSMB1, PMFBP1, COX5A, VWF, HBEGF, KLK13, CHRNA9, S100A8, NDUFA1, PORCN, FYB1, NDUFS5, ATP5ME, GBP6

Column: pone.0301447.s011.xlsx-Sheet_2-gene_id
Genes (7): FBXL17, ADAM9, RHOB, BIRC3, HMCES, CREB3L2, RARA

Column: pone.0301447.s011.xlsx-Sheet_4-gene_id
Genes (18): RBP1, TMPRSS11B, PAPPA, CLCA4, DEFB1, S100A9, SCD, SLPI, S100A12, CTSB, S100P, RHCG, FBXO32, MME, BCAT1, PRSS27, TMCO4, DAPK2

Column: pone.0301447.s011.xlsx-Sheet_5-gene_id
Genes (333): SCNN1G, ABLIM3, TMPRSS11A, INPPL1, HDAC7, EYA2, SAA1, IDH1, MUC1, ARFGEF3, GALNT5, CALB2, CGNL1, HS3ST1, LDLRAP1, PBX1, NR4A2, B3GNT2, STC1, TTC9, CSGALNACT1, HEG1, MYEOV, SMAD3, RUNX1, AKR1C2, NTN4, TINAGL1, KRT13, ABRACL, SH2D4A, TMTC2, UBC, LASP1, RBM47, NDFIP1, FUT3, TSC22D3, CPNE3, DNAJB1, RPRML, TCF7L2, A4GALT, SIGLEC15, DYRK2, EFHD2, LRATD2, GADD45B, TRIB1, HAS3, APLP2, REPS1, AGPAT4, TRIOBP, NXN, ETHE1, ALDH1A3, STEAP4, PRR15L, CD24, DHRS3, SEPTIN6, PLA2G2A, DTX4, ITGA4, LNX2, MUC21, PHLDA1, CEACAM5, CORO2A, EPB41L4A, VILL, RAC2, SRGAP1, CEACAM1, FOSB, KRT8, B4GALT5, TRAF4, CNTNAP3, CCDC80, GNG4, IER2, SEC14L2, SCNN1B, CAPN2, ABTB3, KCNN4, KBTBD11, ZNF552, COXFA4L3, MSMB, CAMK2N1, KRT19, CIB1, SLC1A5, AKAP12, TBC1D8, ALDH7A1, GPCPD1, ARL4D, CCN2, USP53, PDLIM1, MX2, TNFAIP2, GABRP, F11R, RNF152, ADGRF1, TMEM132A, DUOX2, LTBP2, ORAI3, GCHFR, SDC4, BCAS1, SAT1, CRACDL, RIT1, SH2D1B, ATP1A1, PLAT, ARHGDIB, SUN2, DHRS9, EPB41L1, PFKP, SRRM3, TFCP2L1, CRYBG2, RGS3, RNF145, SLC39A11, COX7A1, TJP3, SMAGP, RNF207, TRIP10, MAFF, WIPI1, SEPTIN11, SLC43A2, ARSI, MECOM, EPHA1, ARHGEF19, RAP2B, IPMK, ITGB6, CD46, KRT18, SNCG, SERINC2, LPIN1, LARP6, MSRB2, HERC6, ACADM, IKZF2, FRK, EHD3, BHLHE40, SNRPN, CRAT, PALM, TMEM51, ACSL3, BCL2L11, TACSTD2, BID, SDCBP2, NCF2, ADAMTS15, PGCKA1, LRRFIP1, CCDC69, SPAG17, CEACAM6, ERO1A, RIPK4, PADI1, LRRC4, CCDC12, PSCA, ANXA2, TRIM6, PTPRS, ANGPTL4, APOBEC3A, BOC, TMPRSS4, HEBP2, UBE2H, XDH, EMP1, MMP28, GSAP, HS6ST1, LCN2, KRT15, GSR, SIPA1L2, ELK3, SMIM22, SLC25A25, H2BC4, PPDPF, TCN1, LIPH, ETFB, STRA6, UPP1, SLC35C1, NCOR2, ZNF107, NET1, CDKN2D, ARRDC3, MYLK, TNFSF9, CRISP3, NT5C2, DDIT4, GLUL, TNIK, ID1, KRT31, SRF, CYP4F3, P2RY2, MYO9B, PMEPA1, IGFBP2, SLC6A14, RFFL, TNS4, FAM53B, PLCE1, ALOX5AP, ITGB8, NAMPT, BCL3, FAM3D, SACK1A, ECI1, SH2D3A, GPX2, SPINT1, GALNT12, PTK6, KRT4, C1orf74, SAA2, LHFPL2, RBPMS, GPRC5A, S100A7, TM4SF1, PSAP, PPP1R15A, SRSF5, HGSNAT, CDR2L, ST6GALNAC1, MUC20, ST3GAL1, MAOA, PFKFB3, MUC22, THSD4, ADGRE5, IL1RN, SLC13A4, CEACAM7, CAPNS1, SPATS2L, ACTG1, SYTL2, SH3TC2, MXRA5, DUSP4, TACC1, DUSP16, ANXA11, ADIRF, TPCN1, CLDN7, MAPK10, TIMP3, ZNF503, TRIM8, TRIM2, TSPAN6, DCBLD1, GCNT3, PITX1, ANXA1, MPZL2, SPRR3, ATP9A, DSC2, FAM114A1, ARL8A, ELF3, SEMA5A, MGAT3, SLC8B1, ASAP2, BHLHE41, PDLIM4, UNC5B, SERPINB1, CAPN14, SYTL5, STN1, FLOT1, SHF, MELTF, IER3, CREG2, PYGB, FTH1, TP53I3, SPIN4, HSPB1, CLDN8, SRPX2, MIA2, MAL, LRAT, ECM1, CHPT1
